Paper: PMC9289212
Gene lists read by software from the paper's tables and supplementary files (Rummagene). Names were converted to human gene symbols, whatever the organism studied; row order is not kept.

Column: fgene-13-907145.nxml--ACSM2A
Caption: the kidney, immunohistochemical data from the human protein atlas database were obtained (Figure 8B; **Table 1**)  Staining distribution of 14 RFRGsGlomeruliABCC2ABCC4ACSM2AALDH7A1BHMTCD163CORO1ADPEP1EPHX2FCN1GLYATICAM3PLGSLC27A2
Genes (6): ALDH7A1, CORO1A, DPEP1, EPHX2, GLYAT, HAVCR1

Column: fgene-13-907145.nxml--Unnamed_0
Genes (14): ABCC2, ABCC4, ACSM2A, ALDH7A1, BHMT, CD163, CORO1A, DPEP1, EPHX2, FCN1, GLYAT, ICAM3, PLG, SLC27A2
